Paper: PMC10511363
Gene lists read by software from the paper's tables and supplementary files (Rummagene). Names were converted to human gene symbols, whatever the organism studied; row order is not kept.

Column: 439_2023_Article_2590.nxml--Gene
Caption: To identify genes influencing COVID-**1**  Putatively causal associations of gene expression with COVID-19 outcomesABOATP5POGBAP1HIP1IFNAR2IL10RBRAB2ARALGDSWNT3
Genes (8): IFNAR2, RAB2A, ABO, HIP1, WNT3, ATP5PO, IL10RB, RALGDS
